Paper: PMC7865480
Source: Rummagene, which extracts columns of genes from supplementary tables. Genes are given as human symbols even where the study used another organism, and not in the table's order.

Column: ijms-22-01236.nxml--Unnamed_0
Caption: regulators in mammal and plant mitochondrial fusion/fission, as well as their interconnections with mitophagy (**Table 1**)  Key mitochondrial fusion and fission factors *FusionOPA1IP3R3VDAC1GRP75SAM50CLUHFissionFIS1MFFMIEF1/2 (MiD49/51)-BIF1MIRO1/2
Genes (9): ZBTB24 CLUH VDAC1 SAMM50 MFF HSPA9 ITPR3 OPA1 FIS1
